Paper: PMC12071030
Gene lists read by software from the paper's tables and supplementary files (Rummagene). Names were converted to human gene symbols, whatever the organism studied; row order is not kept.

Column: animals-15-01348.nxml-Table_3-Gene_Symbol
Genes (8): ATP2B1, ATP2A2, CALB1, SLC26A9, ITPR1, GAPDH, SLC8A1, RPL7
